Paper: PMC7891553
Gene lists read by software from the paper's tables and supplementary files (Rummagene). Names were converted to human gene symbols, whatever the organism studied; row order is not kept.

Column: nihms-1668596.nxml--Specificity
Caption: Several algorithms are in use for clustering of data acquired via mass cytometry [**Table II**]  CyTOF intracellular cytokine staining panelDead cellsBeadsCXCR3CCR6CD19CD57CD69CD4CD8CD3MIP1bCD85jCD45RACD38TNFGranzymeCD107aGMCSFCD154IL-2IFNgHLA-DRCD14Ki67FOXP3ICOSIL-17CD127IL-10CD27CD33CCR7PD1CXCR5IL-21PerforinCD16CD56CD25DNA1DNA2
Genes (25): B3GAT1, CCR6, CCR7, CD14, CD19, CD27, CD33, CD38, CD4, CD40LG, CD69, CD8A, CSF2, CXCR3, CXCR5, DNA2, FOXP3, ICOS, IL10, IL17A, IL2, IL7R, LAMP1, NCAM1, TNF
